Paper: PMC8167100
Gene lists read by software from the paper's tables and supplementary files (Rummagene). Names were converted to human gene symbols, whatever the organism studied; row order is not kept.

Column: 41598_2021_Article_90955.nxml--Unnamed_0
Caption: improvement over time (Fig. 1, Table 2). The mean final BCVA was 0.45 ± 0.**3**  Each retinal layer thickness in vitrectomized eyes for full-thickness macular hole and fellow eyes at 12 months after surgerySFTNFLGCLIPLINLOPLONLPRLRPE
Genes (5): NEFL PHLDA2 PRL RPE UBE2D1
